Paper: PMC10644541
Source: Rummagene, which extracts columns of genes from supplementary tables. Genes are given as human symbols even where the study used another organism, and not in the table's order.

Column: 13578_2023_1156_MOESM10_ESM.xls-CNV-Hugo_Symbol; 13578_2023_1156_MOESM10_ESM.xls-CNV-LOG-Hugo_Symbol
Caption: cases, 70 FGFR2 site mutations were found in 65 patients (Fig. 2D, Additional file **10**)  Additional file 10: 31 FGFR2 site mutations searched in total 9999 cases from public database
Genes (396): NRG1, GATA6, TEK, LZTR1, MITF, CSNK1A1, HDAC9, RELA, CSK, FAS, MAP2K1, IDH2, ITK, ATRX, CHEK1, NPM1, FLI1, SIK1, LYN, MDM4, CCND3, NR4A3, SPOP, FH, SMO, SRMS, TOP2A, MACC1, YES1, PDCD1, BTG1, EPHA5, BCL2, FOXP1, RB1, GID4, STAT3, BLM, MTOR, HSD3B1, XPO1, POLB, KMT2D, CDK12, ROS1, NOTCH2, ERRFI1, FEN1, CHD2, SMAD2, MGMT, PAX5, ZBTB2, ABL2, NCOA2, KDR, NKX2-1, APC, HSP90AA1, SF3B1, CIC, REL, PIK3CG, BLK, EPCAM, IGF1R, RAC1, CRKL, TERT, FLT4, CD79B, PRKN, CSF1, LRP1B, AXIN1, CHEK2, EPHA3, NOTCH3, BIRC5, FGF7, RAD52, ARAF, TSC2, ADGRA2, ERCC1, DDR2, CDK4, FLT1, AKT2, EZH2, ALK, KLHL6, PIK3C2B, IGF2, RAD51, LCK, LIMK1, PLA2G1B, ETV6, EPHA7, SOX9, TSC1, EGF, ERG, BCL2L2, XRCC2, NTRK3, CD274, FLT3, MDM2, AURKB, CDK6, HRAS, MYCL, MAGI2, AXL, TET2, NSD1, CYLD, CDKN2A, FBXW7, ERBB3, PRKAR1A, PTPN11, PTK2, AURKA, RET, MET, CDH1, FGF3, SRC, BCL2L1, NFIB, GSK3B, RPTOR, RECQL, CYP2D6, IRF2, RAD54L, GNA11, PMS2, WT1, NFE2L2, MERTK, CD79A, BARD1, NTRK1, FOXL2, DDR1, TNFAIP3, MSH2, SOX10, PDGFRA, RAD51B, STAG2, FGFR3, ERBB4, HGF, NSD2, PARP2, GRIN2A, MCL1, KDM5B, ATM, MAP2K2, ABL1, FAT1, MAP3K13, PREX2, NOTCH1, GLI3, CXCR4, TNFSF11, EPHB1, SDHC, AKT3, PIK3CD, FANCC, PIK3CA, GATA3, CARD11, TNFRSF14, CHD4, TET1, CREB3L1, KEL, JUN, NCOR1, PKD2, PIK3R2, CREB3L2, DNMT3A, FAM135B, LMO1, RXRA, SPINK1, MAP3K1, CUL3, CCNE1, PDK1, NRG3, PPP2R1A, CTNNB1, PDCD1LG2, PBRM1, PRKDC, TYK2, ATF1, KMT2A, MST1R, SSX1, FGFR1, IL7R, AKT1, ETV5, PRKACA, FGFR2, GLI1, FLCN, IRS2, CREBBP, FGF12, ZNF217, KEAP1, NF2, SS18, IKBKE, NOTCH4, ASXL1, ACVR2A, RHBDF2, CDKN2B, XIAP, BAP1, GNA13, PRSS8, NFKBIA, EMSY, CFTR, PIK3CB, RUNX1, FOS, KAT6A, FGF23, JAK1, SYK, MPL, TOP1, SMAD4, FUS, TCF7L2, FGFR4, CSF1R, KRAS, TMPRSS2, KDM6A, STK11, SNCAIP, GATA4, FGF4, RARA, TBX3, FUBP1, SMARCD1, POLD1, FOXO1, CBFB, ARID1A, GATA1, CRLF2, BRAF, ARFRP1, ACVR1B, UGT1A1, POLE, NUP93, WEE2, MYB, FGF6, TGFBR2, BRCA1, DPYD, PRKCI, PARP1, MAP4K5, BCR, GNAS, CDKN1B, TIPARP, SETD2, TNK2, KMT2C, ZNF703, WEE1, ESR1, TNFSF13B, SMARCA4, SOX2, MLH1, TIE1, BMPR1A, U2AF1, KDM5C, TSHR, PTK6, SMARCB1, SPTA1, INHBA, LRP1, SMAD3, AR, IKZF1, CTNNA1, IRF4, CDKN2C, VEGFA, FYN, FGF19, ERBB2, CTCF, GABRA6, TAF1, CEBPA, PTEN, LRP2, STAT4, BRCA2, BCORL1, CAMTA1, BMX, CCND1, MYCN, FGR, ROCK1, GNAQ, BTK, GLI2, NTRK2, TFE3, RAF1, BCOR, FRS2, PAK3, BCL6, PIK3R1, CCND2, SDHA, RAD51D, MS4A1, RICTOR, PDGFRB, FEV, EGFR, ETV1, ETV4, NF1, H3-3A, JAK2, MYC, RAD54B, FANCD2, CBL, FGF10, CDK8, RHOA, COL1A1, MEF2B, ROCK2, TENT5C, FAT4, ADAM29, PTCH1, FANCM, GRM3, FANCA, STK24, KIT, MAP2K4, BRD4, TP53, INPP4B, GATA2, KDM5A, AMER1, EPHA2, MYD88, NRAS, SLIT2, APEX1, TGFBR1, FGF14, HCK, PDGFB, JAK3, CCN6, ARID2

Column: 13578_2023_1156_MOESM10_ESM.xls-mutation-Hugo_Symbol
Caption: cases, 70 FGFR2 site mutations were found in 65 patients (Fig. 2D, Additional file **10**)  Additional file 10: 31 FGFR2 site mutations searched in total 9999 cases from public database
Genes (451): MAGI2, CDKN1A, CTNNB1, CDKN2C, CSK, KEAP1, IRF2, NF1, CREB3L1, RELA, LRP1, NFE2L2, NFKBIA, ERG, RHOA, JAK2, JAK1, PIK3R2, FANCM, ATRX, IL7R, BIRC5, PIK3CA, NBN, FGF14, CDKN2B, SOCS1, FAT3, LIMK1, JAK3, IGF2, CD79B, ZNF703, MTOR, FGFR2, BRIP1, AKT1, TCF7L2, ITK, ZNF217, ABL2, FAM135B, CCNE1, MCL1, PRKDC, U2AF1, NEK11, CDKN2A, TSC1, FGF4, RUNX1T1, SRC, ATR, PTK6, FANCG, EPHA5, IDH1, PARP3, TOP2A, BLK, PDGFRA, SLIT2, MYB, FGF10, PDGFB, KDM5B, NOTCH1, MAP2K4, RARA, CEBPA, BARD1, KMT2D, SNCAIP, CHD4, PTPN11, TMPRSS2, NCOA2, BCL2L1, AXIN2, ETV1, COL1A1, FGF23, CHEK1, MAP3K13, VEGFA, MDM4, BTK, LZTR1, SDHB, APC, DDR2, ETV6, XIAP, DPYD, PIK3C2B, MPL, GRIN2A, FEN1, REL, POLE, AXL, CCN6, EGF, PRSS8, BLM, CARD11, LRP2, ROCK2, SDHD, ROCK1, CRBN, CTCF, IKBKE, RAD52, NF2, MLH1, WEE1, GATA2, GLI2, CDKN1B, STK24, TET1, SMARCB1, RUNX1, MAP2K2, KRAS, FAS, RAD50, SRMS, TGFBR2, HSP90AA1, ESR1, ALK, RAD54L, PRKCI, GSK3B, INSRR, ATM, ERBB2, NRG3, IGF1R, HGF, CDK4, GATA3, PALB2, GATA1, FYN, MST1R, ARID1B, MRE11, KIT, KDM6A, WEE2, FGF12, NSD2, CSNK1A1, BCR, PARP4, RHBDF2, MED12, RECQL, PREX2, MUTYH, HSD3B1, FANCE, PTK2, PKD2, GID4, FLT3, WT1, BRAF, ERCC1, TET3, RAD51D, TGFBR1, AR, CDK8, DOT1L, UGT1A1, XPO1, SMAD3, AKT3, PAX5, PRKN, BMPR1A, SPINK1, ACVR2A, TP53, FGFR1, FOXL2, ERBB4, FRS2, FGR, GLI3, SMAD2, ERRFI1, RAD51C, GNA13, TBX3, CIC, GATA6, BCL6, HNF1A, TSHR, LRP1B, GLI1, MSH2, BTG1, FGF19, FANCF, TERT, PPP2R1A, RET, TSC2, RAF1, FEV, EZH2, FGFR3, TNFSF11, BCL2L11, PRKAR1A, CDH1, MYCN, SPOP, GNAQ, ARID2, MEF2B, ATF1, ZBTB2, NOTCH2, NTRK1, FLCN, STAG2, KMT2A, CAMTA1, STK11, NRAS, EPHA3, CYP17A1, PDK1, YES1, POLD1, SOX2, MEN1, RBM10, PBRM1, PDGFRB, GRM3, TNFRSF14, FGF3, MYCL, AURKB, EPHA7, PTCH1, ROS1, BCORL1, EP300, JUN, EWSR1, FAT4, RAD51, NUP93, POLB, MSH6, TNFAIP3, IRF4, DAXX, MAP3K1, GATA4, PAK3, PRKACA, EMSY, BRD4, SMARCA4, NPM1, PDCD1, RXRA, BRCA1, FLT4, SF3B1, TENT5C, CCND1, ZNF750, MACC1, CSF1R, BAP1, PRSS1, MITF, TPMT, HRAS, BMX, KDM5A, PDCD1LG2, PIK3CB, APEX1, PIK3CD, KLHL6, FOS, CCND2, FAT1, MYD88, FGF7, CUL3, CCND3, NTRK3, KMT2C, BCL2, XRCC3, RICTOR, NCOR1, NFIB, MET, LMO1, FANCA, CYP2D6, CDC73, MGMT, PARP1, FGFR4, GABRA6, NDUFB11, DICER1, CXCR4, AURKA, SIK1, KAT6A, ADAM29, PMS2, SSX1, TEK, BRCA2, SOX10, TAF1, IDH2, SPTA1, FANCC, PIK3CG, CREBBP, FANCL, FAM20A, RANBP2, HCK, QKI, STAT4, SDHA, BCOR, FGF6, FOXP1, SPEN, EPCAM, TFE3, CD274, ARFRP1, GNA11, TYK2, MAP2K1, NKX2-1, CRKL, ETV5, KDR, SUFU, NOTCH3, ABL1, PLA2G1B, SDHC, SS18, CHEK2, IKZF1, LCK, IRS2, CD79A, SMO, CREB3L2, PARP2, CBL, XRCC2, SMARCD1, NTRK2, RB1, CBFB, ARAF, HDAC9, KEL, HTATIP2, NSD1, NR4A3, RAD54B, AKT2, TET2, TIPARP, LYN, ASXL1, STAT3, CDK6, MERTK, PRDM1, PTEN, NRG1, TNK2, CTNNA1, FANCD2, DNMT3A, H3-3A, MDM2, RPTOR, FH, BCL2L2, FUBP1, FBXW7, SOX9, RAC1, MAP4K5, RNF43, RAD51B, ETV4, ARID1A, FLI1, ERBB3, SETD2, EPHA2, FUS, RELB, GNAS, DDR1, MYC, CDK12, CYLD, FOXO1, CFTR, MS4A1, INPP4B, EGFR, TNFSF13B, SYK, ADGRA2, ACVR1B, TIE1, NOTCH4, INHBA, VHL, PLCG2, PIK3R1, KDM5C, AMER1, FLT1, CSF1, AXIN1, EPHB1, CHD2, SMAD4, TOP1

Column: 13578_2023_1156_MOESM10_ESM.xls-FGFR2_site_mutation_co-spetrum-Hugo_Symbol; 13578_2023_1156_MOESM13_ESM.xls-Sheet1-Hugo_Symbol
Caption: cases, 70 FGFR2 site mutations were found in 65 patients (Fig. 2D, Additional file **10**)  Additional file 10: 31 FGFR2 site mutations searched in total 9999 cases from public database
Genes (434): FOXO1, TIE1, RET, CCND3, NF2, MACC1, CIC, CREB3L1, BAP1, KIT, EPHA7, GATA4, CSF1R, CXCR4, CCN6, EPHA5, RBM10, NSD1, FH, NRG3, CDK8, PBRM1, RUNX1T1, MYC, CTCF, SSX1, TEK, IGF2, LRP2, SOX9, TNFSF13B, SIK1, NOTCH1, TOP1, HSD3B1, GLI1, RECQL, ARAF, SMAD2, FBXW7, BARD1, PAK3, CREBBP, AXIN2, PIK3CB, SMAD3, TSC1, BRD4, BIRC5, SPTA1, GRM3, MAP2K4, MDM2, CREB3L2, GLI2, TGFBR2, IGF1R, PRSS8, AKT2, FANCC, MYCL, ZNF750, PRKAR1A, ALK, TMPRSS2, SRC, LCK, GATA2, PAX5, PDGFB, BRAF, CSNK1A1, FAT4, TSC2, LIMK1, AXIN1, BCL2, ARID1A, BCORL1, XRCC3, FGF23, HDAC9, POLB, RAD51, KMT2C, KDM5A, PTCH1, NCOR1, U2AF1, XRCC2, ERCC1, CSK, TET1, CDKN1A, MPL, RHBDF2, EPHB1, PREX2, SPINK1, BLK, ERBB2, TAF1, FOXL2, PPP2R1A, JAK2, LYN, FAT3, GATA6, SMARCA4, COL1A1, RELA, NOTCH4, RB1, AURKB, PIK3CG, ATM, ROCK2, TET3, KDM5B, AXL, XPO1, CUL3, BLM, PDK1, GSK3B, MET, NUP93, JAK1, ZBTB2, BCR, RPTOR, VHL, ZNF703, HGF, PALB2, MEN1, ZNF217, FAT1, XIAP, PIK3CD, EPCAM, FGF7, IRS2, WT1, NTRK3, EMSY, NRAS, PKD2, RAD51C, FLT4, TGFBR1, POLE, TSHR, ERBB3, HRAS, ETV1, FANCG, BCL2L11, CBFB, CHEK2, BRCA1, RANBP2, IDH2, SOCS1, AKT3, NFIB, BCL6, NSD2, RARA, IRF2, TNK2, RAD52, CDK12, TENT5C, EP300, MS4A1, AKT1, CDC73, FANCD2, DDR2, SF3B1, MAP3K13, ASXL1, FGFR3, NPM1, STK24, MUTYH, MED12, PIK3R1, KDR, CRBN, INSRR, ARID1B, ETV5, TIPARP, BTK, DAXX, MCL1, GNA13, YES1, TP53, FANCM, WEE2, TYK2, PTPN11, ADAM29, GATA3, TET2, CEBPA, CYP2D6, ARFRP1, PDGFRA, GNA11, DDR1, RAF1, FAS, SDHD, EWSR1, TERT, LZTR1, NEK11, MAP2K1, FGF3, MSH2, FGFR4, MAP3K1, FANCE, CDKN2C, SMO, FGF10, UGT1A1, INHBA, FUS, TCF7L2, FGF14, KDM5C, HSP90AA1, IKZF1, BMX, CCND2, ERBB4, NBN, FAM135B, MRE11, MYD88, ABL2, JAK3, QKI, FGF19, RELB, NTRK2, AMER1, DNMT3A, KAT6A, RAD50, APC, PTK6, ETV6, IKBKE, JUN, ETV4, BRCA2, DOT1L, NTRK1, CDK4, FLI1, FGF12, NKX2-1, EPHA2, PRDM1, FGR, KMT2A, PIK3CA, EPHA3, KRAS, TBX3, POLD1, BTG1, SMARCB1, NRG1, GRIN2A, CHEK1, CTNNB1, RXRA, KEL, CARD11, PTK2, TPMT, EGFR, EZH2, SYK, EGF, HNF1A, CRKL, FOS, PLCG2, FLT3, ESR1, PRKN, ITK, RUNX1, H3-3A, PARP1, PARP2, CCNE1, WEE1, CDH1, NOTCH2, MTOR, FANCL, CTNNA1, MYCN, GATA1, AURKA, PRSS1, SMAD4, FLT1, FYN, PARP3, VEGFA, SOX2, REL, FOXP1, STAT3, TOP2A, PIK3C2B, KDM6A, MAGI2, ABL1, CBL, RAD54L, CAMTA1, SPEN, ATR, SUFU, MAP2K2, SLIT2, RNF43, FEV, ADGRA2, RAD54B, MSH6, LRP1B, PIK3R2, ATRX, GABRA6, NF1, BRIP1, NCOA2, FANCA, KLHL6, BMPR1A, HCK, CHD4, CDKN2A, PARP4, NFE2L2, RAC1, RAD51D, RAD51B, IL7R, MITF, NR4A3, CD79B, SDHA, RICTOR, AR, IRF4, SETD2, PDCD1LG2, IDH1, INPP4B, ARID2, APEX1, PRKCI, ROCK1, CYLD, LRP1, PRKDC, TNFAIP3, STK11, DICER1, GLI3, STAT4, ERG, PRKACA, NFKBIA, FGFR1, PTEN, MERTK, GNAQ, SS18, TFE3, RHOA, PDGFRB, ACVR2A, CD79A, FGF4, BCOR, ATF1, PMS2, STAG2, SMARCD1, MYB, SRMS, SOX10, FANCF, DPYD, FLCN, MAP4K5, FRS2, CDKN1B, MST1R, KEAP1, KMT2D, CHD2, CFTR, TNFSF11, SPOP, MDM4, MGMT, NOTCH3, GID4, FUBP1, SDHC, ROS1, PDCD1, FGFR2, ACVR1B, MLH1, SNCAIP, FGF6, CYP17A1, GNAS

Column: 13578_2023_1156_MOESM11_ESM.xlsx-Sheet1-gene
Caption: in-frame deletion cases, and 65 FGFR2 site mutation cases are summarized in Additional file **11**  Additional file 11: Detailed information on genetic alternations in 17 FGFR2 translocation/fusion cases
Genes (56): RET, STAG2, POLE, ROBO3, TBX3, APC, AKT2, RAD50, TERT, XRCC2, TP53, TSC1, KMT2C, ERCC5, ROS1, U2AF1, SOX9, SMAD4, RB1, NOTCH4, CCNA1, PIK3CA, NOTCH3, BRD3, PBRM1, CREBBP, AXIN2, ATRX, MAPK3, CYLD, NPM1, RNASEL, FLT1, PDGFRA, FBXW7, MPL, PTCH2, PABPC3, DIAPH1, SLX4, SDHD, IDH2, CDH23, ARID1A, EPHA5, EPHA2, RECQL4, EPPK1, IKBKE, TET2, AR, RAD51B, EP300, IDH1, BAP1, ERBB3

Column: 13578_2023_1156_MOESM12_ESM.xls-变异信息-Gene_Symbol
Caption: FGFR2 site mutation cases are summarized in Additional file 11: Data S4, Additional file **12**  Additional file 12: Detailed information on genetic alternations in 65 FGFR2 site mutation cases
Genes (375): EPHB1, MET, PRKAR1A, KMT2D, ACVR1B, MAP4K5, MYC, DNMT3A, MECOM, PAK1, NUP210, ERBB3, TET1, BAP1, IDH2, FBXW7, EPHA5, KRAS, PTPRO, USP6, RAD21, ADGRA2, HSD3B1, RUNX1, H1-4, TFE3, WDR11, ARAP3, FGFR2, UBQLNL, TNFAIP3, MLH3, DGCR8, FLCN, GATA4, KIT, LYN, FYN, CNKSR2, DLC1, FLT3, KMT2A, SH2B3, FGF3, NOTCH4, SS18, NRXN1, GLI3, FGB, XIRP2, NSD2, FAM135B, PIK3CA, MAP2K1, PRDM13, SMO, MSH6, SMAD2, DAXX, GNAQ, HDAC2, ROCK1, TEK, CBL, DGKD, DNMT3B, ALOX12B, DOT1L, PTEN, BCOR, NSD1, RAD51D, JAK3, APC, CNTNAP5, XPO1, TMPRSS11F, EP300, PLXNA1, CDKN1B, KDM5C, DUOX2, RAD52, NSD3, AARD, HDGFL2, GATA3, KEAP1, MAF, BRCA2, FGF12, FOXM1, RYR2, EWSR1, ETV6, FGFR4, RECQL4, PARP4, PIK3R1, GNAS, NUP93, AFF3, OR4C6, DDR1, AKT3, RNF43, CTLA4, CSNK1A1, FAT1, AMER1, ASXL1, GALR1, PBRM1, AKT2, CDK8, ZNRF3, TRERF1, WRN, ARHGEF25, SPEN, NUP88, TP73, ROS1, SYK, NBN, PIK3C3, POU5F1B, TP53, MED12, PRKCI, GLI2, HNF1A, CUL3, ARHGEF17, FLT1, SMAD3, SRGAP1, BCORL1, DROSHA, GRIN2A, ERBB4, NR4A3, LMO1, CSF3R, RICTOR, MTAP, EPAS1, TCF7L2, PASK, PAK5, FLT4, LIG4, RYR1, CDH18, CD274, POLE, LIMK1, RANBP2, BCL11B, ARHGEF3, EPHA3, TGFBR2, AR, KRT71, ARID1A, TET2, NOTCH2, ZFHX3, FAM47A, RHBDF1, HNF1B, RARA, ZMAT3, GIGYF1, GLI1, ARAF, CDK12, PIK3C2G, CDH1, SEZ6L2, COL2A1, MYH9, FANCD2, POLQ, MUC16, LRP1B, MLH1, SLIT2, DMXL1, U2AF1, KEL, NTRK3, BCL7A, NONO, BLM, CYLD, FGF4, ZMYM4, XPO5, HERC5, CCNB3, FBXL7, EMSY, JAK1, FAP, CBFA2T3, DCTN1, POT1, TAF1, LRATD2, GATA6, CTCF, TNFSF11, MSH3, KLHL6, EGFR, CALR, MDM2, KDM5A, CDK4, PIK3CB, FRS2, BCL6, ABCC11, LRP2, OBSCN, NUTM1, FGF19, MAP3K13, MSC, TNK2, GSK3B, JAK2, CSF1R, KDR, SPHKAP, ATR, ARID1B, FAT4, TCF3, MTHFR, VGLL3, DICER1, STAT3, ERBB2, REV3L, FANCF, SETD2, SLX4, FAT3, TOP2A, ARID2, HDAC4, CLDN8, MAP3K1, CHEK1, CSMD3, STAT4, EPHB6, NF1, PFKL, ROBO3, ASXL3, CDKN2C, AXIN1, PALB2, FRMPD4, NTRK1, CIC, PML, NOTCH1, ATP6AP2, DDX52, FGFR1, RBM10, AKT1, ERCC5, PDGFRB, MS4A1, OSBPL1A, FANCA, PDGFRA, AXIN2, CD1A, POLD1, TRIO, MSH2, RB1, RAD51C, TBX3, CDKN2B, LIMK2, CCDC74B, RAD50, FANCM, BRD3, KDM6A, HRAS, PKN1, SPTA1, ALK, BRD4, ATP8B2, MLLT3, CCND1, BTK, RAD51B, CD22, AXL, ATRX, AFF2, PBX1, FOXL2, PTK2, STK11, ANGPT2, FOXA1, CDK13, HCLS1, BRCA1, GMPS, ZBTB7B, EPHB4, RET, CREBBP, FANCG, ATM, PIK3C2B, EPHA2, RUNX1T1, TIE1, NFKBIA, SOX10, COL1A1, HOXA13, ARHGAP4, ECT2, SMARCA4, CACNA1G, GDF7, RBBP8, SND1, GRM3, CCND2, SV2A, CDKN2A, FOXP1, LRP1, SLC6A11, YWHAE, FGF23, MDM4, NOTCH3, IGF1R, HGF, FGFR3, ACVR2A, TNFRSF14, SLC6A2, LIG3, PTPRD, SOX2, MCF2L, PDCD1LG2, INPP4B, NRAS, KMT2C, NKX2-1, TET3, CCNE1, MRE11, WASF3, WEE1, BRAF, RECQL
